Gene lists read by software from the paper's tables and supplementary files (Rummagene). Names were converted to human gene symbols, whatever the organism studied; row order is not kept.

Genes (31): ADGRD1, ANKAR, ANKRD18A, CARMIL2, CCDC14, CCDC88B, CDH23, CPT1B, FAM216A, FBLIM1, GPALPP1, HARS2, LLGL2, LOXL2, LRRC56, LTBP1, MAP6D1, MMAA, PLEKHA4, PRKACG, SCYL3, SLC38A8, SORD, SSX3, STARD6, TBXAS1, TTC24, ZBTB45, ZCCHC4, ZNF418, ZNF616
Column: 41467_2020_Article_15461.nxml--Gene
Caption: The remaining 4**3**  Top-ranked candidate genes remaining after curation with loss-of-function (LoF) variants present in three or more discovery case cohort individualsSLC12A4f34MAP6D1SORDCCDC88BCPT1BZBTB45LOXL2SSX3ZCCHC4RPA3f31MMAAIMPDH2f35–37GPALPP1WRAP53f73–75STARD6LLGL2FBLIM1CDH23IFIT2f76FAM216AMIPOL1f77LTBP1TBXAS1CCDC14TTC24DLGAP5f78,79SLC38A8CARMIL2ANKARSCYL3ZNF418USP50f32RAD1f33RASSF7f80–82PLEKHA4LRRC56HARS2ADGRD1PRKACGCDKL3f83VSIG1f84ZNF616ANKRD18A

Genes (43): ADGRD1, ANKAR, ANKRD18A, CARMIL2, CCDC14, CCDC88B, CDH23, CDKL3, CPT1B, DLGAP5, FAM216A, FBLIM1, GPALPP1, HARS2, IFIT2, IMPDH2, LLGL2, LOXL2, LRRC56, LTBP1, MAP6D1, MIPOL1, MMAA, PLEKHA4, PRKACG, RAD1, RASSF7, RPA3, SCYL3, SLC12A4, SLC38A8, SORD, SSX3, STARD6, TBXAS1, TTC24, USP50, VSIG1, WRAP53, ZBTB45, ZCCHC4, ZNF418, ZNF616
Column: 41467_2020_15461_MOESM5_ESM.xlsx-Data_2-SYMBOL; 41467_2020_15461_MOESM5_ESM.xlsx-Data_2-Gene
Caption: in Table 3 (for individual variants and associated case data, refer to Supplementary Data **2**)  Supplementary Data 2

Paper: PMC7118163
